Gene lists read by software from the paper's tables and supplementary files (Rummagene). Names were converted to human gene symbols, whatever the organism studied; row order is not kept.

Genes (6): IRF9, GAPDH, RIGI, MX1, EIF2AK2, IFIT1
Column: main.nxml--Gene_name
Caption: Schmittgen, 2001. Oligo 6 software was used to create primers, which are shown in **Table 1**  Real-time PCR primers used for quantification of host cell gene expressionRIG-IIRF-9ISG56PKROAS-1MxAIFN-βGAPDH

Paper: PMC7112615
